Paper: PMC10345132
Gene lists read by software from the paper's tables and supplementary files (Rummagene). Names were converted to human gene symbols, whatever the organism studied; row order is not kept.

Column: 41419_2023_5953_MOESM2_ESM.pdf-4-Gene
Caption: Biotek, Thorold, Canada. Single-stranded cDNA synthesis and quantitative RT-PCR were performed as described previously [**1**]  Supplementary Tables
Genes (5): SEMA3B, TP53, APC, KRAS, MUC6

Column: 41419_2023_5953_MOESM2_ESM.pdf-5-Symbol
Caption: Biotek, Thorold, Canada. Single-stranded cDNA synthesis and quantitative RT-PCR were performed as described previously [**1**]  Supplementary Tables
Genes (14): YBX1, RBMXL1, HNRNPH3, HNRNPF, ILF2, RBMX, HNRNPC, PURA, ELAVL1, PURB, SRSF7, HNRNPA1, SPOUT1, AHNAK

Column: 41419_2023_5953_MOESM2_ESM.pdf-6-FAM3B
Caption: Biotek, Thorold, Canada. Single-stranded cDNA synthesis and quantitative RT-PCR were performed as described previously [**1**]  Supplementary Tables
Genes (11): SLC9A9, RHCE, ADAMTS9, OLR1, RFPL4AL1, FAT4, KRTDAP, H4C8, ADRA1B, CYP1A1, PGM2L1

Column: 41419_2023_5953_MOESM2_ESM.pdf-7-MEX3A
Caption: Biotek, Thorold, Canada. Single-stranded cDNA synthesis and quantitative RT-PCR were performed as described previously [**1**]  Supplementary Tables
Genes (27): RIMS2, PRSS16, DCLK1, GSTA4, RNF148, BTF3L4, P3H2, SLC8A1, TDO2, CHM, GADD45G, H2BC12, GNGT1, UBE2E3, CLDN14, FAM209A, LOC100129098, ADAMTS6, DLC1, GALNT5, CIART, LMBR1, PHACTR3, RHOU, LUM, IL24, NR1D2

Column: 41419_2023_5953_MOESM2_ESM.pdf-8-ARHGAP22
Caption: Biotek, Thorold, Canada. Single-stranded cDNA synthesis and quantitative RT-PCR were performed as described previously [**1**]  Supplementary Tables
Genes (30): CLYBL, FAM90A1, METTL15, DNM3, DST, RPS6KA5, BRI3, H2BC18, ENTPD8, PXDN, RGS5, NUP58, SUPT3H, SSC5D, VSTM1, PIK3IP1, CA11, ITGB8, PTPRZ1, IL2RG, DOCK4, TNFAIP3, TNIK, CCR10, GAPVD1, PDZK1, KDM4D, NRARP, AP3S1, KCNE2

Column: 41419_2023_5953_MOESM2_ESM.pdf-9-ALOX12-AS1
Caption: Biotek, Thorold, Canada. Single-stranded cDNA synthesis and quantitative RT-PCR were performed as described previously [**1**]  Supplementary Tables
Genes (37): ZNF551, SLC9B2, FUT2, TGFB3, UQCC6, RGMB, PPIH, VWDE, NAV3, FAP, TBX15, TMEM121B, LRRC3, MTMR9, ST3GAL6, PRKAB2, ZDHHC8, CTAG1A, ANKH, COL16A1, ATG9B, SLN, CA5B, WDR4, PCGF5, STEAP4, FAM90A7, CDK6, KIAA1549L, AQP11, SNAI1, UBE2E3, AMIGO1, RGS5, DNAH17, SETD5, CLEC4A

Column: 41419_2023_5953_MOESM2_ESM.pdf-10-RNU4ATAC
Caption: Biotek, Thorold, Canada. Single-stranded cDNA synthesis and quantitative RT-PCR were performed as described previously [**1**]  Supplementary Tables
Genes (31): GRID1, RGS4, SLC35F3, SAMD3, FAM117B, ICE2, FRAS1, TAFA4, PPARA, H4C1, PARP8, PRSS16, ARL14EPL, AP3S1, KCNG4, KCNS3, NREP, PPP1R1C, SLC9A1, ATG12, TRIM61, ZNF30, PXDN, TMLHE, NTS, SLC7A2, ZFP36L1, MATN4, PITPNC1, FAHD1, SLC2A9

Column: 41419_2023_5953_MOESM2_ESM.pdf-11-ZNF550
Caption: Biotek, Thorold, Canada. Single-stranded cDNA synthesis and quantitative RT-PCR were performed as described previously [**1**]  Supplementary Tables
Genes (32): NMNAT3, LACC1, GPRC5B, GIT2, ZNF891, SETD1B, TAF1A, TNFRSF11B, ATL2, FIGN, IKZF5, HERC4, ANKRD34A, CDC42, SPDYA, DIS3L, KLHL28, CENPQ, PPP2R2D, IL1R2, IL2RG, PDIA6, TNIK, GABARAPL1, CST3, CYP1A2, CLDN12, ANKRD33B, ABCA5, DONSON, MGARP, ZNF608

Column: 41419_2023_5953_MOESM2_ESM.pdf-12-KIF16B
Caption: Biotek, Thorold, Canada. Single-stranded cDNA synthesis and quantitative RT-PCR were performed as described previously [**1**]  Supplementary Tables
Genes (34): LTB, HDAC9, EPG5, C16orf95, NCAPH, OGA, CXCL2, PDE4DIP, NQO2, IL37, HES7, CRYBB3, TNPO1, ATG9B, H2BC14, ZNF121, SIM2, VPREB3, PRDM15, CCNJ, TCF4, PSD3, PRELID3A, CD177, IKZF5, DCT, SWT1, ZNF469, ZNF778, GIT1, LCLAT1, AADAC, SLC35F5, COL8A1

Column: 41419_2023_5953_MOESM2_ESM.pdf-13-SGOL1
Caption: Biotek, Thorold, Canada. Single-stranded cDNA synthesis and quantitative RT-PCR were performed as described previously [**1**]  Supplementary Tables
Genes (34): DUSP22, PIWIL4, FUT4, SLC3A1, TARS3, ID2, SGK3, LTO1, PER1, CT45A7, PPARGC1B, HIC2, MBTD1, ZMIZ2, FBXL14, WDR74, SMIM7, GJB5, FBXW10B, RRAD, FAM13B, IFNAR2, NUTM2F, RRAGB, CKB, ANKRD30BL, PRSS53, GPR75, TMPRSS7, SMARCD3, HINT3, SFT2D3, C12orf60, SGSH

Column: 41419_2023_5953_MOESM2_ESM.pdf-14-UACA
Caption: Biotek, Thorold, Canada. Single-stranded cDNA synthesis and quantitative RT-PCR were performed as described previously [**1**]  Supplementary Tables
Genes (43): CFAP20DC, VPREB3, H2BC18, ZNF775, PLGLB1, NAAA, METTL25, KREMEN2, PDE2A, H4C16, RASSF10, DST, MIGA1, CLIP4, COL4A1, LGI4, NRP2, SELENOW, IL15RA, PTCH1, ANAPC1, SLC12A7, SETD4, IL18BP, PPP1R15A, CNTNAP2, SLC9A6, NHLRC3, TRAF1, LRRC69, FLCN, DCP2, BEND7, COL5A2, TAF4B, RBBP6, ABCC2, SETD7, METTL8, SPINK1, PIGC, NBPF15, LIAS

Column: 41419_2023_5953_MOESM2_ESM.pdf-15-TLR5
Caption: Biotek, Thorold, Canada. Single-stranded cDNA synthesis and quantitative RT-PCR were performed as described previously [**1**]  Supplementary Tables
Genes (44): PDE4DIP, TSPAN9, SH3BGRL2, PTCD2, TMEM131L, CARD16, NBPF12, BCL9, CFAP96, IGF2, AKIRIN1, JAKMIP3, ZBTB34, PGBD3, CLEC3B, ZSCAN21, CATSPER3, ZNF814, LEPROT, VAMP4, CNST, EID3, SPACA9, SMPDL3A, MRTFB, ZNF669, ZNF75A, NBPF11, RAI1, KCNAB2, GABPB1, HSBP1L1, HOXA11, DNAJC25, ZNF267, KMT5B, BAIAP2L2, TAF4B, MICB, AADAT, TMEM64, ANKRD36, CXCL16, CSF2

Column: 41419_2023_5953_MOESM2_ESM.pdf-16-STK35
Caption: Biotek, Thorold, Canada. Single-stranded cDNA synthesis and quantitative RT-PCR were performed as described previously [**1**]  Supplementary Tables
Genes (45): EEF2KMT, INPP5A, PTP4A3, ZNF19, KMT5B, HSF1, NBEA, SERAC1, PSD3, ADM, TESMIN, SGK1, RPA4, CXCL2, ZNF559, TULP3, ABITRAM, PARP8, GDPD5, LRPAP1, TMEM171, ZNF780A, CNTF, RIOK2, HIC2, SLC35E2B, HOXB13, ZNF275, ZNF75A, PPIL6, VCPKMT, SMIM12, TAF1A, EFHD2, UFM1, NT5DC2, BST1, GPSM1, GADD45B, CDADC1, CHRM4, ICAM4, SH3BGR, BCL2L13, MMP1

Column: 41419_2023_5953_MOESM2_ESM.pdf-17-NT5M
Caption: Biotek, Thorold, Canada. Single-stranded cDNA synthesis and quantitative RT-PCR were performed as described previously [**1**]  Supplementary Tables
Genes (33): PTPRR, VAC14, ZNF23, GDF1, WASF3, TIRAP, DOP1B, SURF6, MLPH, TPPP, SRSF1, SELENOW, EZH1, RHOB, ATG12, MOSPD1, LIPT1, NUAK1, C2orf76, C1orf54, GTF2IRD2B, LRIG3, USP45, MACO1, FLCN, FBXO9, ABCC4, MMP10, TRMT10B, NR5A2, PHF20L1, DYNLT3, NMU

Column: 41419_2023_5953_MOESM2_ESM.pdf-18-TMEM139
Caption: Biotek, Thorold, Canada. Single-stranded cDNA synthesis and quantitative RT-PCR were performed as described previously [**1**]  Supplementary Tables
Genes (54): CD33, TCP1, MST1, BNIP3L, MMP7, SESN2, WEE1, TRANK1, RBBP4, P2RX1, DEFB4A, CORO2A, POLR3A, PLEKHA4, EDN1, TMEM65, DNAAF4, ARC, TMA16, ENC1, TMEM263, PALM3, PGF, SLC25A30, TCEAL4, PPP3CB, PARP14, TTC39B, DNASE1L2, ACSS2, SH3KBP1, SLC16A5, SYNC, PPP2R5E, MAGED2, RHEB, GRB10, PLCE1, HSBP1, KLK6, PTK2B, ACER3, KRABD5, FAM171B, SECISBP2, TFAM, KIF4A, RAPGEF3, SMIM10, PSCA, CA9, CCDC74A, RDX, PTGER4

Column: 41419_2023_5953_MOESM2_ESM.pdf-19-lnc-ATP2B3-1
Caption: Biotek, Thorold, Canada. Single-stranded cDNA synthesis and quantitative RT-PCR were performed as described previously [**1**]  Supplementary Tables
Genes (50): USP18, CREG1, CACNG6, ME1, CEACAM3, ARMC9, ROBO3, MED8, CHAF1B, ARHGEF9, HIPK1, KYAT1, TNNI2, BECN1, LMO2, SPRYD4, RNF187, B4GAT1, FZD5, DPYSL2, PALLD, ARPC4-TTLL3, NOL4L, LOC730098, ELOVL7, KIF4A, DRC10, CCDC74B, PLEKHB2, AMD1, CDC42BPA, PLA2G10, STRA6, TMEM217, KRT80, PAQR8, GLB1L, SORBS2, PRC1, OVOL1, PRSS22, AKR1B10, TMEM170B, AKR1B15, CTSH, ACOX2, ARID5B, CYBRD1, ITIH4, RCHY1

Column: 41419_2023_5953_MOESM2_ESM.pdf-20-CCNL2
Caption: Biotek, Thorold, Canada. Single-stranded cDNA synthesis and quantitative RT-PCR were performed as described previously [**1**]  Supplementary Tables
Genes (52): PIH1D2, UPK3B, TGM2, NANOS3, SELENBP1, PTPRE, STS, ICMT, AP1S2, AKAP12, PLEKHG4, SPTBN5, TLR4, MUC1, EGR3, TNNC1, ZBED11, ELL2, LBR, KMO, INPP5F, AKR1B10, ATF7IP2, SAT1, LRRC46, HEXD, ZNF695, MORN4, CPNE3, TRIM46, NRP1, SECTM1, MRFAP1L1, ESCO2, KRT14, IFIT5, HOOK1, PGAM2, TMEM135, PRR15, SYNE2, SNAPC1, CCL3L3, LARP6, GOLM2, LY6G6C, DCAF7, RGS3, HP1BP3, RNF4, ALPK3, HTATIP2

Column: 41419_2023_5953_MOESM2_ESM.pdf-21-ANXA9
Caption: Biotek, Thorold, Canada. Single-stranded cDNA synthesis and quantitative RT-PCR were performed as described previously [**1**]  Supplementary Tables
Genes (52): EGR2, KLHL30, SLC7A1, CALCOCO1, CFB, SANBR, SLC6A9, H2AZ2, EPS8L1, PLAT, KLHL5, BAG1, EDN1, OXNAD1, PTHLH, AP1S2, CFAP119, ZG16B, NDUFC2, CYSRT1, CPT1B, GPRC5C, NUPR1, RPS6KA1, SLPI, AMT, COXFA4L3, CPT1C, SAMHD1, PHF12, HNRNPDL, COQ10B, S100A10, PLOD2, PECR, GJB4, ACOT11, MUC5AC, JPH2, RAB14, FGGY, MDK, JAG1, TPGS2, TLCD3A, MESP1, ID1, PPIG, ZBED2, XDH, FZD4, RASL11B

Column: 41419_2023_5953_MOESM2_ESM.pdf-22-CARS
Caption: Biotek, Thorold, Canada. Single-stranded cDNA synthesis and quantitative RT-PCR were performed as described previously [**1**]  Supplementary Tables
Genes (53): CCDC34, ASB9, URM1, ACSL3, CYSRT1, TM4SF18, ATOSB, NSD2, GATA3, MPRIP, BAG1, PCK2, KLHL3, PYROXD2, MAN1C1, MUC1, DRC12, ATP7A, BTC, HMGCR, ISL2, PIF1, UBA7, ACSF2, HCAR3, TENT5C, ACTL8, ALDH7A1, TMC6, CCL3L3, LXN, PDLIM5, PALLD, GP6, DNAJB6, SERPINB9, PROM2, CCNG2, HACD1, PSMD7, CDH5, NCF2, ALDH1A3, SAR1A, NT5DC3, RER1, SEMA4A, KLHDC9, PLEKHA5, INPP5F, MAP3K8, PECAM1, IFNL2

Column: 41419_2023_5953_MOESM2_ESM.pdf-23-H2AFZ
Caption: Biotek, Thorold, Canada. Single-stranded cDNA synthesis and quantitative RT-PCR were performed as described previously [**1**]  Supplementary Tables
Genes (57): DLD, RLN2, SPDEF, VSIG1, LAMA4, OAZ2, BORCS8, RNF38, PECAM1, ESCO2, NCAPG, ENO2, LRATD2, TASOR, ENPP1, RPS6KA1, CD24, UPK3B, SORL1, HLA-DMA, ZNF362, GABRP, KRT4, ARNT2, SYPL1, GASK1B, IQCJ-SCHIP1, SENP5, OAS3, SLC60A2, DAPK2, FAM177B, PAOX, ANGPTL2, REC8, HNRNPH2, SYNE1, PLS3, NOXO1, ARHGEF40, RABIF, ESS2, CDKN2C, PNKD, PDK4, CBX7, ARL14, CRTAP, SCARB2, IL17RA, TRIM15, CFAP119, RAB19, LGALS1, SIAH2, MYO5A, BCCIP

Column: 41419_2023_5953_MOESM2_ESM.pdf-24-STMN3
Caption: Biotek, Thorold, Canada. Single-stranded cDNA synthesis and quantitative RT-PCR were performed as described previously [**1**]  Supplementary Tables
Genes (53): ASNS, CIMAP1B, IRF9, VILL, SLC39A14, EPAS1, C3, CCDC136, SNPH, GINS1, LGALS9, ALAD, BDKRB2, LTAP1, VEPH1, PARP9, STXBP5, CEACAM1, ITGB2, IFIT2, PEBP1, S100A2, EXOC3L4, OSBPL7, CLGN, MOGAT1, SCG5, LAT2, FOLR1, MMGT1, IFT172, GLS, SERPIND1, SYTL2, OPTN, RIDA, MVB12B, MZT1, TMEM143, SAMD9, AAK1, GOLPH3, SCEL, CAPRIN1, SH3TC1, GRK3, CCNG2, HLA-DMA, TYSND1, ABCD1, LIN52, GOLGA4, HS6ST1

Column: 41419_2023_5953_MOESM2_ESM.pdf-25-TMPRSS4
Caption: Biotek, Thorold, Canada. Single-stranded cDNA synthesis and quantitative RT-PCR were performed as described previously [**1**]  Supplementary Tables
Genes (49): KIF3C, PSAT1, PLA2G10, MAP1LC3A, ACOXL, RAB11FIP2, PEBP1, IGFBP6, ELAVL1, NCOA7, DNAJB6, IQSEC2, ACOX1, GOLM2, TAS1R3, IFI27L2, TMEM140, C1GALT1, PLCH1, ANTXR1, RNASE1, AIM2, C16orf95, ABCA7, STIM2, CRLF2, CD22, APOL6, DUSP2, SPOCK1, CTSZ, PIK3CG, CDKN2D, DENND2D, PIN4, PTP4A1, SPTSSA, PROM2, CMTM3, CAPN5, FECH, MILR1, FZD3, ATF7IP2, ADM2, GDE1, ARMC9, SLC35A5, ENSA

Column: 41419_2023_5953_MOESM2_ESM.pdf-26-CXCL8
Caption: Biotek, Thorold, Canada. Single-stranded cDNA synthesis and quantitative RT-PCR were performed as described previously [**1**]  Supplementary Tables
Genes (55): ST6GALNAC2, USP15, RDM1, UROD, TIMP2, PRTFDC1, CENPE, IFI44, GLS, FOXO6, TMPRSS4, NR4A3, MPRIP, BLVRA, TGOLN2, MB, OAS1, PMEL, HERC6, FRMD3, DNAH2, PHTF2, PIP4K2A, CNTD1, MFNG, SYT12, BRD4, SPAG16, NAB2, SEMA4D, PLEKHH2, UQCR10, ATG16L1, APOL6, TCEAL6, NLK, MNMIP1, CARD14, ACBD7, PLAAT2, DHX58, LCN2, TOR1B, RBM17, ADH1C, BCAS1, FAM174B, PROM2, PDE4DIP, CEBPG, GJA3, FKBP5, CLIC3, PLLP, S100A3

Column: 41419_2023_5953_MOESM2_ESM.pdf-27-C4orf3
Caption: Biotek, Thorold, Canada. Single-stranded cDNA synthesis and quantitative RT-PCR were performed as described previously [**1**]  Supplementary Tables
Genes (53): ANGPTL4, CTSV, TMEM245, HERC6, MLLT11, SLC15A3, PSAT1, DDIT4, CCL5, TMEM8B, MORN4, GBP4, LPIN2, GBP1, SAA2, LGALS9C, XKRX, HPS5, ABI2, PDE5A, GBP2, LGALS9, TMEM190, EGR4, IL7R, PARP9, TDRD7, KRT16, RAB7B, THSD4, C2orf69, FRMD3, UCP2, TAGLN, MELTF, ERGIC1, TMCC1, HEG1, ANKRD2, IL11, C3, ISG20, LMCD1, TCEAL6, MX1, KRT14, PLXNA4, TMEM198, STXBP5, ATL1, CPD, TCEAL5, C11orf86

Column: 41419_2023_5953_MOESM2_ESM.pdf-28-CEACAM1
Caption: Biotek, Thorold, Canada. Single-stranded cDNA synthesis and quantitative RT-PCR were performed as described previously [**1**]  Supplementary Tables
Genes (47): RIGI, ISG15, CSTA, PHGDH, S100P, SLC35C1, PLCG2, TFF1, ANXA8L1, TTLL7, GSTM3, LARP6, BHLHE41, HFE, PRELID2, RAB26, GSTP1, MAL2, PLAAT4, ETV7, SPOCD1, MSMB, IFIT3, MAP3K8, CSAG1, IFI44L, CRLF2, FRMD3, SELENOH, MUC6, LRRC31, OLFML2A, TRIM31, S100A9, SAMD9L, KRT17, KRT14, STAT1, RAB31, USP14, PI16, NAA30, SIDT1, TAGLN, SLC25A24, P2RY6, HIP1R

Column: 41419_2023_5953_MOESM2_ESM.pdf-29-DDX58
Caption: Biotek, Thorold, Canada. Single-stranded cDNA synthesis and quantitative RT-PCR were performed as described previously [**1**]  Supplementary Tables
Genes (40): CALML5, LY6D, XAF1, TMEM255B, HOPX, CEMIP, SSX2IP, CHAC1, SPATA2, ZSWIM7, ACTG2, ROBO4, TMT1A, RSAD2, SAXO6, CCL4L2, ITLN1, DEFB1, MX2, BST2, IFI27, LYPD2, CCN2, ITGB1, OAS2, HERC5, IFI6, PLXNA2, DDX60, TFF2, APOBEC3G, RTP4, IFNL1, EPSTI1, IFITM1, MUC5B, TGFBI, IFIT1, OASL, PLB1
